Paper: PMC13743518
Source: Rummagene, which extracts columns of genes from supplementary tables. Genes are given as human symbols even where the study used another organism, and not in the table's order.

Column: mmc2.xlsx-Supplementary_Table_S4-Unnamed_1
Genes (10): TCF25, TYR, MC1R, DBNDD1, DCT, PMEL, TYRP1, CDH1, ASIP, MITF
